Gene lists read by software from the paper's tables and supplementary files (Rummagene). Names were converted to human gene symbols, whatever the organism studied; row order is not kept.

Genes (11): CCL3, CCL5, CCL7, CXCL1, CXCL12, CXCL2, CXCL3, CXCL5, CXCL6, CXCL8, PPBP
Column: v1.xml-Table_1-Chemoattractant

Paper: PMC3470857
